Paper: PMC6385435
Gene lists read by software from the paper's tables and supplementary files (Rummagene). Names were converted to human gene symbols, whatever the organism studied; row order is not kept.

Column: 12864_2019_5518_MOESM1_ESM.xls-Additional_File1-inside_or_closest_gene
Caption: 68 genomic regions covering 52 genes were associated with meat quality traits (Additional file **1**)  GWA results for WBSF, marbling, cooking loss, tenderness, juiciness, connective tissue, and flavor. The phenotypes were measured in longissimus dorsi muscle in Brahman-Angus crossbreed steers. SNP location is shown using the Bos_taurus_UMD_3.1.1 assembly. Gene ontology by gene is presented. (XLS 46 kb)
Genes (44): ADGRV1, ANO2, ANXA10, ASIC2, ATRNL1, BLMH, BNIP3, CFAP54, CHSY3, CNOT3, COL3A1, CREBZF, EHD1, FSIP2, GOSR2, GRIP1, HELB, IFNL1, IRAK3, LAMA3, LGALS12, LIG1, LRP5, MARCO, MMRN2, MRC2, NFIB, NLRP5, NTF3, NUMBL, OSCAR, POU6F2, PREX2, RPRML, RPS9, RWDD4, SIRPD, SLC47A1, SMG6, SRBD1, SSC5D, TRDN, TUT1, ZMYND8

Column: 12864_2019_5518_MOESM1_ESM.xls-Additional_File1-inside_or_closest_gene_1
Genes (40): ADGRV1, ANO2, ANXA10, ASIC2, ATRNL1, BLMH, BNIP3, CFAP54, CHSY3, CNOT3, COL3A1, CREBZF, EHD1, FSIP2, GOSR2, GRIP1, HELB, IFNL1, IRAK3, LAMA3, LGALS12, LRP5, MARCO, MMRN2, NFIB, NLRP5, NTF3, NUMBL, OSCAR, POU6F2, PREX2, RPS9, RWDD4, SIRPD, SLC47A1, SMG6, SRBD1, SSC5D, TUT1, ZMYND8

Column: 12864_2019_5518_MOESM6_ESM.xls-Additional_File_6-Unnamed_1
Caption: be critical for tenderization. Giving that REEP1 is not a μ-calpain substrate (Additional file **6**)  Title of data: Protease substrate analysis for the uncovered structural proteins. Genes that were uncovered using the genome wide association, the gene enrichment procedures and the gene-trait network analysis were assessed. The PROSPER server was used to identify proteins that are substrates of μ-calpain. (XLS 43 kb)
Genes (70): ADGRV1, ALG10, ALG6, ASIC2, BNIP3, CADM1, CD101, CD28, CD300LG, CD4, CD96, CHL1, CHSY3, CNTFR, CNTNAP4, COL12A1, COL3A1, CYP1A1, EHD1, EVC2, FAT1, FAT4, FGFR1, FLRT2, FNDC3B, IGFBP7, ITPR2, KIR2DS1, KIRREL3, LAMA3, LAMA5, LRP5, MDGA1, MDGA2, MIA3, MMRN2, MRC2, MYOM3, NCAM1, NRXN2, OSMR, PALLD, PIGN, PIGZ, PREX2, PTGS1, PTPRC, PTPRD, PTPRF, PTPRQ, REEP1, ROBO1, ROBO2, RPRML, RTN1, RTN4, SCD5, SEC16B, SEC23B, SEMA3D, SLC47A1, SLC8A3, SMIM5, SORL1, THY1, TMED3, TMEM147, TMX3, TNXB, VCAN
